Source: Rummagene, which extracts columns of genes from supplementary tables. Genes are given as human symbols even where the study used another organism, and not in the table's order.

Genes (20): MFAP5, RBM3, ANXA1, RRAD, TMSB4X, PRDX1, CEBPB, ARL4C, S100A4, KRT14, KDELR2, AKR1B1, FXYD5, SEC61G, PLAT, IGFBP7, VEGFA, SPARC, NDRG1, ARF4
Column: 41598_2021_2584_MOESM1_ESM.docx-1-Gene
Caption: Supplementary Information 1

Paper: PMC8642539
